Paper: PMC6157899 (part 1 of 3)
Gene lists read by software from the paper's tables and supplementary files (Rummagene). Names were converted to human gene symbols, whatever the organism studied; row order is not kept.

Column: pgen.1007642.s019.xlsx-MYCMAX_01_Leading_Edge-MYCMAX_01_218_Genes
Caption: of the gene sets suggests different genes responsible for enrichment when compared to PAX2/5/8 (**S3 Table**)  Leading edge genes for MYCMAX_01 and E2F1_Q4 gene sets.(XLSX)  Click here for additional data file
Genes (125): TCERG1, SRP72, TIMM8A, PABPC1, MTHFD1, SUGP2, PPP1R9B, DCAF13, DCAF11, IPO13, DYM, PPAT, FLT3, CDC14A, PDIA2, RFX5, FOXJ3, SATB2, NUCLEOLIN, NUDC, POLR1G, HMGA1, KDM3A, CBX5, RCOR2, ZNF565, GPS1, ARMC6, ZNF771, RCL1, DNAJB5, PRMT1, UBIAD1, TIMM9, LRP8, IPO7, METAP1D, TIMM10, SDC1, SCRT2, TFRC, HNRNPH3, RANBP1, GCSH, MAT2A, KCNQ5, PRDX4, EFNB1, SERBP1, AMPD2, SIGMAR1, SNX5, PER1, TRIB1, OSR1, KICS2, EIF4E, NPM1, HSPBAP1, USP15, PPARGC1B, ACY1, LAP3, CSDE1, UBXN10, DIAPH1, G6PC3, SLC49A4, PSME3, TFAP4, PPRC1, PUS1, KIAA0586, CAMKV, IGF2BP1, LZTS2, LYAR, IVNS1ABP, EEF1B2, EPB41, DCTPP1, SYNCRIP, USP34, POGK, SMAD2, TOP1, TRMT2A, UBR5, YEATS2, MIA2, RPS19, ATF7IP, RAI14, FOXO3, QTRT1, REXO2, CAD, PA2G4, SLC12A5, CYP2D6, HSPA9, MANF, HNRNPA1, HOXA11, HOXB7, ESRRA, NOP58, IFRD2, TCOF1, PTMA, PFN1, PAICS, NOP56, FKBP11, MRPL40, SLC43A1, PTGES2, KRTCAP2, KCNN4, ASXL1, SLC25A32, OPRD1, SMC3, ENOPH1, HIRA

Column: pgen.1007642.s019.xlsx-MYCMAX_01_Leading_Edge-Unnamed_6
Genes (116): TIMM10, PPARGC1B, PRMT1, LYAR, PAICS, KRTCAP2, IPO7, CSDE1, SATB2, PPRC1, LRP8, ASXL1, U2AF2, MNT, SCRT2, PABPC1, CAD, TRIB1, ARMC6, PTMA, TIMM8A, FLT3, UBXN10, SLC12A5, SIGMAR1, FOXO3, ENO3, GPS1, IPO13, NUCLEOLIN, HNRNPA1, UBA1, KCTD15, LAP3, TET2, KCNN4, RHEBL1, ACY1, SYNCRIP, UBIAD1, PPAT, HMGA1, STXBP2, SRP72, LZTS2, EFNB1, EIF4E, NOP56, SDC1, POGK, NOP58, QTRT1, PFN1, IVNS1ABP, SLC25A32, PSME3, CRMP1, TOP1, MANF, DNAJB5, BCAS3, PRR7, GCSH, IFRD2, MAT2A, FKBP11, TIMM9, PDIA2, SUCLG2, ATG5, TFAP4, SMAD2, SLC43A1, ATAD3B, PTGES2, EEF1B2, KCNQ5, PA2G4, SERBP1, PRDX4, DCTPP1, REXO2, DCAF11, SLC49A4, RPS19, PUS1, TRIM46, MIA2, PPP1R9B, G6PC3, RFX5, METAP1D, CDC14A, TCERG1, ENOPH1, H3-3A, ATOH8, DYM, FOXJ3, AMPD2, RCL1, MXD4, KICS2, OSR1, SUGP2, MRPL40, OPRD1, PRPS1, RCOR2, RANBP1, HIRA, CAMKV, PER1, TFRC, HSPA9, ZNF771

Column: pgen.1007642.s019.xlsx-MYCMAX_01_Leading_Edge-Unnamed_12
Genes (107): PFN1, PER1, TRMT2A, PRMT1, LAP3, PPAT, TCERG1, YEATS2, RFX5, MIA2, AMPD2, TIMM10, SRP72, NPM1, PRDX4, PTGES2, TCOF1, EEF1B2, RCOR2, KRTCAP2, ZNF771, RANBP1, KCTD15, NOP56, KCNQ5, PUS1, METAP1D, NUCLEOLIN, ATAD3A, FOXO3, IFRD2, CDC14A, SLC25A32, SLC49A4, MNT, RCL1, SYNCRIP, PAICS, PA2G4, MAT2A, SMC3, FLT3, TOP1, IPO7, ARMC6, TET2, SDC1, MANF, ACY1, PPARGC1B, TIMM9, UBR4, OPRD1, EPB41, HHIP, DCTPP1, PRR7, PTMA, OSR1, KCNN4, ENO3, DNAJB5, PSME3, LZTS2, HSPA9, UBXN10, CYP2D6, TIMM8A, SIGMAR1, PPRC1, UBIAD1, IGF2BP1, CAD, HOXA11, IVNS1ABP, NOP58, SCRT2, LYAR, MTHFD1, U2AF2, DYM, HNRNPH3, TFAP4, RPS19, CBX5, HNRNPA1, HIRA, PABPC1, PPP1R9B, NUDC, TRIB1, ESRRA, IPO13, KICS2, SERBP1, LRP8, EIF4E, GPS1, FOXJ3, HMGA1, FKBP11, SUGP2, DCAF11, UBR5, SMAD2, SLC43A1, SATB2

Column: pgen.1007642.s019.xlsx-MYCMAX_01_Leading_Edge-Unnamed_18
Genes (116): U2AF2, QTRT1, SUCLG2, PABPC1, NUDC, H3-3A, PRPS1, TFAP4, KICS2, TIMM9, DIABLO, PA2G4, ACY1, HMGA1, TCOF1, RAB3IL1, CAD, SLC12A5, DCTPP1, PRMT1, RFX5, EPB41, EWSR1, G6PC3, KRTCAP2, MTHFD1, PPRC1, FKBP11, HOXB5, NDUFS1, DNAJB5, NOP56, SRP72, SIGMAR1, DIAPH1, GCSH, PFN1, CBX5, RANBP1, STXBP2, PUS1, SMC3, EFNB1, NUCLEOLIN, PDIA4, ESRRA, POU3F2, KIAA0586, SERBP1, PTGES2, POLR1G, DCAF13, IQGAP2, HSPA9, HNRNPH3, ETV4, HSPBAP1, STMN1, TIMM8A, EEF1B2, PDIA2, PAICS, SMAD2, SDC1, SLC43A1, LAP3, ARMC6, SFXN2, MPP3, NPM1, ELAVL3, LYAR, IFRD2, ATAD3A, NOP58, CDC14A, ODC1, PRDX4, TIMM10, MANF, MRPL40, BCAS3, BHLHA15, KCTD15, PTMA, MON1A, POGK, CRMP1, REXO2, UBIAD1, CGREF1, NRAS, PSME3, ENOPH1, RCL1, MAT2A, RAI14, HOXA11, ENO3, SYNCRIP, DAZAP1, ILF3, TCERG1, IPO7, ARL3, EIF4E, ADAMTS17, PPAT, METAP1D, BCL7C, TRIB1, HOXA3, TUBA4B, DCAF11, CSDE1, HNRNPA1

Column: pgen.1007642.s019.xlsx-MYCMAX_01_Leading_Edge-Unnamed_24
Genes (97): TIMM10, DCAF11, SIGMAR1, KCTD15, RCL1, IFRD2, NOP56, TUBA4B, POU3F2, FKBP11, PPAT, TFAP4, METAP1D, MTHFD1, ENOPH1, SATB2, IPO7, FLT3, PPRC1, PFN1, NPM1, POLR1G, LYAR, ETV4, KIAA0586, ZBTB10, MPP3, ODC1, ARMC6, CBX5, TFRC, EPB41, DNAJB5, NUDC, CRMP1, PTGR3, TUBA4A, SYNCRIP, NTN3, SUCLG2, PDIA4, LAP3, DIAPH1, BCAS3, EIF4E, HNRNPA1, DCAF13, DCTPP1, PRDX4, IQGAP2, HSPA9, PABPC1, TIMM9, NUCLEOLIN, CDC14A, HNRNPH3, QTRT1, SRP72, SFXN2, G6PC3, RAI14, MRPL40, SMAD2, TIMM8A, NDUFS1, KRTCAP2, POGK, NOP58, HMGA1, UBIAD1, PAICS, PTMA, SERBP1, H3-3A, KICS2, SDC1, CAD, BCL7C, SLC43A1, RANBP1, GCSH, ATF7IP, SMC3, PA2G4, STMN1, ACY1, TCERG1, REXO2, PSME3, CSDE1, ATOH8, PRPS1, MAT2A, HOXB5, HOXA3, PPARGC1B, SLC12A5

Column: pgen.1007642.s019.xlsx-E2F1_Q4_Leading_Edge-E2F1_Q4_216_Genes
Genes (108): HOXB9, DNAJC11, DDX42, NRP2, POLE2, OBI1, STAG2, HOXA11, MAP3K13, CRLS1, SREK1, ZFP36L2, RPS6KA3, TRIM27, HR, ERG, RFC1, PATZ1, PRRC2C, ID3, CBX5, TMUB2, ZNF513, EZH2, TREX2, HMBOX1, PHF13, SMAD6, CBX3, PPP1CC, PRIM1, TUG1, INTS7, THAP11, ZDHHC17, HNRNPA3, KNTC1, SASS6, SLC38A2, MYC, SYNPO, ITPR1, PKN2, DBR1, PRMT1, DDX17, TAOK3, ATXN3, PRKDC, USP49, TRIB1, BORA, OSBPL9, GPD1L, CLSPN, ARID4A, LIF, INTS9, SLBP, UNG, CDC6, SMC1A, PPP2R5E, HOXA7, EIF5A, HOXA9, PRPF38B, RANBP1, SH3KBP1, HNRNPA2B1, SRSF1, KPNA6, PPP1R9B, HNRNPD, PCNA, HNRNPA1, NFYC, STAG1, TRIM28, SMC3, OSBPL7, PPP1R8, RNF121, CBX4, E2F1, E2F3, NUP153, FBXO5, ZNF362, SKP2, RHD, MCM4, CSRNP1, LTAP1, RPA2, STAG3, ARRB2, LYAR, IPO9, SNX13, VEGFB, RBBP6, ZMYM2, TRMT2A, SRSF2, KPNB1, ZEB2, WASF2

Column: pgen.1007642.s019.xlsx-E2F1_Q4_Leading_Edge-Unnamed_6
Genes (124): CBX5, FCF1, PPP2R5E, FBXO5, ZDHHC17, OBI1, FBXO9, CBX4, VEGFB, RBBP6, HNRNPA1, CTPS2, MCM4, TRIB1, FGF9, KPNB1, PRIM1, KPNA6, SRSF1, BORA, SLC38A2, FAU, NOP10, GPD1L, STAG1, OSBPL7, RHD, RANBP1, PRRT2, MIER1, DBR1, CXXC1, LYAR, OSBPL9, HOXA7, ERH, GPC2, CA2, SH3KBP1, ERG, PRKDC, ZNF362, PHF13, PPP1R8, NFYC, SASS6, HOXB9, DGCR8, PCNA, TUG1, RPA2, HNRNPA3, DDX17, HR, NRP2, SREK1, CBX3, SP2, CLSPN, SLBP, RAB11B, MYC, RAD51, TRIM28, USP49, PATZ1, ZMYM2, E2F1, TREX2, HNRNPA2B1, PKN2, ZNF513, IPO9, ACTN4, RPS6KA3, ZFP36L2, DNAJC11, TMUB2, STAG3, ZEB2, WASF2, EZH2, SMAD6, CSRNP1, PRKACA, HMBOX1, LTAP1, PPP1CC, E2F3, ID3, TAOK3, APLN, ITPR1, HNRNPD, CRLS1, ARID4A, DAXX, PRRC2C, PDZD11, POLA2, RMI2, SRSF2, CDK2AP1, POLE2, UBA1, CTDSP1, NUP153, STAG2, UNG, ARRB2, INTS9, ATXN3, PPP1R9B, PRMT1, THAP11, UXT, LGALS1, ARPC1A, LIF, BAHD1, EIF5A, HOXA9, RNF121, TRIM27

Column: pgen.1007642.s019.xlsx-E2F1_Q4_Leading_Edge-Unnamed_12
Genes (131): NFYA, TRIM28, SKP2, TREX2, SLC38A3, BORA, SMC3, MAP3K13, FAU, RANBP1, RAD51, NUP153, SLC6A4, HMGB1, CBX4, PRRT2, RAB11B, SMAD6, ERG, HNRNPA3, POLE2, BAHD1, IPO9, CXXC1, SIN3A, RBBP6, SYNPO, HMBOX1, JPH1, ZNF362, PKN2, SIK2, HNRNPD, PRKDC, RFC1, MCM4, PRPF38B, DNAJC11, HOXA11, CBX3, FBXO5, CSRNP1, CRLS1, OGDH, PPP1R8, GPD1L, STAG1, HOXB9, E2F3, FGF9, BRMS1L, HMGN2, PCNA, DBR1, CTCF, CLSPN, HOXA7, STAG2, MYC, PKMYT1, ATF7, SLC38A2, PRRC2C, ZMYM2, PPP1R9B, PRKACA, E2F1, TRIM27, HNRNPA1, DDB2, HR, CTPS2, SH3KBP1, MIER1, CHTF18, GPS2, PDZD11, TUG1, OSBPL9, EZH2, DDX17, WEE1, PRIM1, THAP11, ZDHHC17, SP2, PRMT1, CTDSP1, TMUB2, ZFP36L2, SRSF1, TAOK3, LYAR, ITPR1, SLBP, KPNB1, NASP, OBI1, INTS7, HNRNPA2B1, PPP2R5E, NFYC, EIF5A, RPS6KA3, LGALS1, SASS6, TRIB1, SMC1A, TRMT2A, OSBPL7, LIF, INTS9, DDX42, PHF13, SREK1, NRP2, RPA2, VEGFB, CBX5, UNG, LTAP1, CDC6, ZEB2, GPC2, ZNF513, HOXA9, RSRC2, WASF2, KNTC1, DAXX, USP49

Column: pgen.1007642.s019.xlsx-E2F1_Q4_Leading_Edge-Unnamed_18
Genes (99): SYNPO, HNRNPA3, SEMA5A, PATZ1, RAB11B, PRIM1, RANBP1, RPA2, FMO4, HNRNPA2B1, HOXA11, STMN1, VEGFB, ACTN4, OGDH, HOXA9, PRKDC, PDZD11, MELK, PRKCSH, RMI2, DDX42, POLA2, POLE2, UXT, DNAJC11, STAG2, CLSPN, DCLRE1A, RFC1, BORA, UNG, RAD51, DNAI4, PPP1CC, PKMYT1, TPM1, FAU, LYAR, SPRED2, OTUD7B, MAP3K13, KIF4A, WEE1, CBX5, PRMT1, HNRNPA1, PCYT2, LTAP1, CTPS2, SP2, HOXA7, FBXO5, ETV4, HMGN2, MECOM, ZNF362, NFYC, HNRNPD, NASP, CHRM4, GPD1L, TREX2, STXBP1, PPP2R1A, CTDSP1, DBR1, CIT, SRSF1, RHCE, TUG1, RIBC1, SASS6, MCM4, HSBP1, TRIB1, ID3, E2F7, ARRB2, SIN3A, CDC45, KPNB1, FCF1, ERH, E2F8, PCNA, PRRT2, ARPC1A, EZH2, BTBD10, CDC6, OSBPL9, EIF5A, INTS9, SKP2, SLBP, SLC30A3, HMGB1, NOP10

Column: pgen.1007642.s019.xlsx-E2F1_Q4_Leading_Edge-Unnamed_24
Genes (115): DNAJC11, FBXO5, CBX5, CIT, LTAP1, OSBPL9, SLC30A3, RHCE, KPNB1, ARPC1A, ID3, PDZD11, PATZ1, NFYC, DCLRE1A, HMGB1, UBE2D3, POLA2, ZNF362, PKN2, SP2, CTPS2, RFC1, PRKACA, ATF7, CDC45, NASP, HOXA7, FCF1, UNG, TMUB2, SYNPO, LYAR, PRKCSH, HNRNPA3, OBI1, CDK2AP1, PRRT2, ERG, EIF5A, DBR1, RAD51, PRIM1, HNRNPD, ZEB2, POLE2, ARID4A, CTDSP1, CDC6, KIF4A, PRRC2C, IPO9, NUP153, STMN1, SIN3A, SH3KBP1, TUG1, BORA, PPP2R5E, FBXO9, PKMYT1, RIBC1, KNTC1, HMGN2, RANBP1, TREX2, SRSF2, ARRB2, SASS6, ERH, STAG2, HOXA9, PCNA, SKP2, PRKDC, FMO4, SPRED2, HSBP1, MELK, SLC39A9, UXT, E2F1, RTF1, SMC3, BRMS1L, SEMA5A, SLBP, ZCCHC8, NHLRC2, TPM1, HNRNPA1, DNAI4, SRSF1, HNRNPA2B1, ETV4, PPP2R1A, E2F8, RPS6KA5, E2F7, CTCF, RPS6KA3, PPP1R8, FAU, WEE1, VEGFB, GPD1L, PPP1CC, RPA2, RMI2, EZH2, DDX42, CLSPN, MCM4, SIK2, WASF2

Column: pgen.1007642.s021.xlsx-Figure_2-Unnamed_1
Caption: Numerical data underlying all graphical representations presented in main body and supplemental figures.Tabs are labeled with corresponding figure numbers. Corresponding sub-figure labels within each tab are highlighted in yellow.(XLSX)  Click here for additional data file
Genes (6): BACH2, PAX2, MME, PAX8, PAX5, CD19

Column: pgen.1007642.s021.xlsx-Figure_8-note-_2_-ΔΔCt_values_for_PAX2_use_baseline_PAX5_in_the_calculation_of_relative_expression_since_there_is_no_detectable_baseline_PAX2
Genes (11): SAMHD1, TENT5C, CD72, NFAT5, TNFSF13B, TNFRSF13C, IKZF3, EGR1, KLF2, IRF4, SNX12

Column: pgen.1007642.s021.xlsx-Figure_9-note-_2_-ΔΔCt_values_for_PAX2_use_baseline_PAX5_in_the_calculation_of_relative_expression_since_there_is_no_detectable_baseline_PAX2
Genes (5): BACH2, PAX2, CD19, MME, PAX5

Column: pgen.1007642.s021.xlsx-S8_Fig-note-_2_-ΔΔCt_values_for_PAX2_use_baseline_PAX5_in_the_calculation_of_relative_expression_since_there_is_no_detectable_baseline_PAX2
Genes (16): PAX2, SLC5A3, CD72, EGR1, TNFSF13B, IKZF3, SAMHD1, NFAT5, GAPDH, SNX12, KLF2, SLC6A6, TNFRSF13C, TENT5C, PAX5, IRF4

Column: pgen.1007642.s021.xlsx-S10_Fig-Unnamed_1
Genes (9): BACH2, CD19, IRF4, PAX2, CD72, SAMHD1, MME, NFAT5, PAX5

Column: pgen.1007642.s018.xlsx-Custom_GSEA_Gene_Sets-CACNA1I
Caption: enrichment patterns in the PAX5 B cell developmental gene sets (Fig 7A and 7B, **S2 Table**)  Custom gene sets.(XLSX)  Click here for additional data file
Genes (6): NRGN, CPLX2, STUM, CACNA1I, DNTT, CD74

Column: pgen.1007642.s018.xlsx-Custom_GSEA_Gene_Sets-CD2
Caption: enrichment patterns in the PAX5 B cell developmental gene sets (Fig 7A and 7B, **S2 Table**)  Custom gene sets.(XLSX)  Click here for additional data file
Genes (6): STUM, ADGRG1, ALPL, IL2RA, HLA-DRB1, CD2

Column: pgen.1007642.s018.xlsx-Custom_GSEA_Gene_Sets-STAC2
Caption: enrichment patterns in the PAX5 B cell developmental gene sets (Fig 7A and 7B, **S2 Table**)  Custom gene sets.(XLSX)  Click here for additional data file
Genes (6): HLA-DQA1, CPLX2, STAC2, COL27A1, CD19, FCER1G

Column: pgen.1007642.s018.xlsx-Custom_GSEA_Gene_Sets-APOE
Caption: enrichment patterns in the PAX5 B cell developmental gene sets (Fig 7A and 7B, **S2 Table**)  Custom gene sets.(XLSX)  Click here for additional data file
Genes (6): IGLL5, NR4A1, CA2, ENPEP, APOE, FCMR

Column: pgen.1007642.s018.xlsx-Custom_GSEA_Gene_Sets-SERPINB1
Caption: enrichment patterns in the PAX5 B cell developmental gene sets (Fig 7A and 7B, **S2 Table**)  Custom gene sets.(XLSX)  Click here for additional data file
Genes (6): GLDC, SERPINB1, GFRA2, FCER2, MYL4, CD93

Column: pgen.1007642.s018.xlsx-Custom_GSEA_Gene_Sets-SCN4A
Caption: enrichment patterns in the PAX5 B cell developmental gene sets (Fig 7A and 7B, **S2 Table**)  Custom gene sets.(XLSX)  Click here for additional data file
Genes (6): TUBB3, ERG, SCN4A, CIITA, DLK1, MPEG1

Column: pgen.1007642.s018.xlsx-Custom_GSEA_Gene_Sets-CCR6
Caption: enrichment patterns in the PAX5 B cell developmental gene sets (Fig 7A and 7B, **S2 Table**)  Custom gene sets.(XLSX)  Click here for additional data file
Genes (6): LAIR1, BLNK, SCN4B, CCR6, ITGB3, IKZF3

Column: pgen.1007642.s018.xlsx-Custom_GSEA_Gene_Sets-RPLP1
Caption: enrichment patterns in the PAX5 B cell developmental gene sets (Fig 7A and 7B, **S2 Table**)  Custom gene sets.(XLSX)  Click here for additional data file
Genes (5): HVCN1, VPREB3, RPLP1, RAG1, TNS1

Column: pgen.1007642.s018.xlsx-Custom_GSEA_Gene_Sets-LGALS1
Caption: enrichment patterns in the PAX5 B cell developmental gene sets (Fig 7A and 7B, **S2 Table**)  Custom gene sets.(XLSX)  Click here for additional data file
Genes (6): MYB, RUNX2, BCAT1, LGALS1, CD22, TBC1D9

Column: pgen.1007642.s018.xlsx-Custom_GSEA_Gene_Sets-GGA2
Caption: enrichment patterns in the PAX5 B cell developmental gene sets (Fig 7A and 7B, **S2 Table**)  Custom gene sets.(XLSX)  Click here for additional data file
Genes (6): CACNA1E, BFSP2, GGA2, GFRA1, SCD, MRC2

Column: pgen.1007642.s018.xlsx-Custom_GSEA_Gene_Sets-KLF2
Caption: enrichment patterns in the PAX5 B cell developmental gene sets (Fig 7A and 7B, **S2 Table**)  Custom gene sets.(XLSX)  Click here for additional data file
Genes (6): HLA-DQB1, IL2RA, SMTN, ATP1B1, KLF2, SOCS3

Column: pgen.1007642.s018.xlsx-Custom_GSEA_Gene_Sets-ZNF385A
Caption: enrichment patterns in the PAX5 B cell developmental gene sets (Fig 7A and 7B, **S2 Table**)  Custom gene sets.(XLSX)  Click here for additional data file
Genes (6): ZNF385A, SLC5A5, VPS26B, MS4A1, BST1, LEF1

Column: pgen.1007642.s018.xlsx-Custom_GSEA_Gene_Sets-SBK1
Caption: enrichment patterns in the PAX5 B cell developmental gene sets (Fig 7A and 7B, **S2 Table**)  Custom gene sets.(XLSX)  Click here for additional data file
Genes (6): SPP1, SBK1, SMTNL2, MCOLN2, GRB7, ICOSLG

Column: pgen.1007642.s018.xlsx-Custom_GSEA_Gene_Sets-ANXA2
Caption: enrichment patterns in the PAX5 B cell developmental gene sets (Fig 7A and 7B, **S2 Table**)  Custom gene sets.(XLSX)  Click here for additional data file
Genes (6): CD2, CD93, FOS, ANXA2, CRHBP, H3-3A

Column: pgen.1007642.s018.xlsx-Custom_GSEA_Gene_Sets-SH3BP5
Caption: enrichment patterns in the PAX5 B cell developmental gene sets (Fig 7A and 7B, **S2 Table**)  Custom gene sets.(XLSX)  Click here for additional data file
Genes (6): SORL1, CST7, H3-3A, IKZF3, SH3BP5, TMEM132E

Column: pgen.1007642.s018.xlsx-Custom_GSEA_Gene_Sets-GALNT6
Caption: enrichment patterns in the PAX5 B cell developmental gene sets (Fig 7A and 7B, **S2 Table**)  Custom gene sets.(XLSX)  Click here for additional data file
Genes (6): TNFRSF19, CCDC88B, ARL5C, GALNT6, MKI67, FCRLA

Column: pgen.1007642.s018.xlsx-Custom_GSEA_Gene_Sets-SRPK3
Caption: enrichment patterns in the PAX5 B cell developmental gene sets (Fig 7A and 7B, **S2 Table**)  Custom gene sets.(XLSX)  Click here for additional data file
Genes (6): CD79A, RPS16, RAMP1, AHNAK, ITGB7, SRPK3

Column: pgen.1007642.s018.xlsx-Custom_GSEA_Gene_Sets-KCTD14
Caption: enrichment patterns in the PAX5 B cell developmental gene sets (Fig 7A and 7B, **S2 Table**)  Custom gene sets.(XLSX)  Click here for additional data file
Genes (6): HLA-DMB, ARPP21, CTNND2, KCTD14, UTRN, HIVEP3

Column: pgen.1007642.s018.xlsx-Custom_GSEA_Gene_Sets-PACSIN1
Caption: enrichment patterns in the PAX5 B cell developmental gene sets (Fig 7A and 7B, **S2 Table**)  Custom gene sets.(XLSX)  Click here for additional data file
Genes (6): CTSH, PACSIN1, DRC7, FLT3, UCHL1, SLC49A4

Column: pgen.1007642.s018.xlsx-Custom_GSEA_Gene_Sets-CDC25B
Caption: enrichment patterns in the PAX5 B cell developmental gene sets (Fig 7A and 7B, **S2 Table**)  Custom gene sets.(XLSX)  Click here for additional data file
Genes (6): FCRL1, TRPS1, CDC25B, TTLL11, ATP2B4, TIAM1

Column: pgen.1007642.s018.xlsx-Custom_GSEA_Gene_Sets-EGR3
Caption: enrichment patterns in the PAX5 B cell developmental gene sets (Fig 7A and 7B, **S2 Table**)  Custom gene sets.(XLSX)  Click here for additional data file
Genes (6): EGR3, UACA, BCAR3, NCF1, MYCBP2, TMEM121B

Column: pgen.1007642.s018.xlsx-Custom_GSEA_Gene_Sets-C3
Caption: enrichment patterns in the PAX5 B cell developmental gene sets (Fig 7A and 7B, **S2 Table**)  Custom gene sets.(XLSX)  Click here for additional data file
Genes (6): BCL2, TIFAB, PRKD2, CYBB, CD83, C3

Column: pgen.1007642.s018.xlsx-Custom_GSEA_Gene_Sets-POLM
Caption: enrichment patterns in the PAX5 B cell developmental gene sets (Fig 7A and 7B, **S2 Table**)  Custom gene sets.(XLSX)  Click here for additional data file
Genes (6): KLF2, ATP2B4, TNFRSF1A, POLM, ABHD15, PLXNA1

Column: pgen.1007642.s018.xlsx-Custom_GSEA_Gene_Sets-HS3ST1
Caption: enrichment patterns in the PAX5 B cell developmental gene sets (Fig 7A and 7B, **S2 Table**)  Custom gene sets.(XLSX)  Click here for additional data file
Genes (6): TOP2A, PLAC8, CNR2, EHD2, HS3ST1, NIBAN2

Column: pgen.1007642.s018.xlsx-Custom_GSEA_Gene_Sets-NGFR
Caption: enrichment patterns in the PAX5 B cell developmental gene sets (Fig 7A and 7B, **S2 Table**)  Custom gene sets.(XLSX)  Click here for additional data file
Genes (6): NGFR, NEDD9, S1PR3, DTX1, ABHD17B, ENG

Column: pgen.1007642.s018.xlsx-Custom_GSEA_Gene_Sets-TCTN1
Caption: enrichment patterns in the PAX5 B cell developmental gene sets (Fig 7A and 7B, **S2 Table**)  Custom gene sets.(XLSX)  Click here for additional data file
Genes (6): MYO1E, UHRF1, ELK4, FGR, CCND3, TCTN1

Column: pgen.1007642.s018.xlsx-Custom_GSEA_Gene_Sets-EGR1
Caption: enrichment patterns in the PAX5 B cell developmental gene sets (Fig 7A and 7B, **S2 Table**)  Custom gene sets.(XLSX)  Click here for additional data file
Genes (6): MMRN1, CD28, SCD, IL6ST, EGR1, CYBB

Column: pgen.1007642.s018.xlsx-Custom_GSEA_Gene_Sets-ACP5
Caption: enrichment patterns in the PAX5 B cell developmental gene sets (Fig 7A and 7B, **S2 Table**)  Custom gene sets.(XLSX)  Click here for additional data file
Genes (6): LEF1, DUSP5, CR2, EMP1, ACP5, RGS2

Column: pgen.1007642.s018.xlsx-Custom_GSEA_Gene_Sets-CD72
Caption: enrichment patterns in the PAX5 B cell developmental gene sets (Fig 7A and 7B, **S2 Table**)  Custom gene sets.(XLSX)  Click here for additional data file
Genes (6): GPRIN3, CD72, SIGLEC10, ST8SIA4, EGFL7, BTLA

Column: pgen.1007642.s018.xlsx-Custom_GSEA_Gene_Sets-SPNS2
Caption: enrichment patterns in the PAX5 B cell developmental gene sets (Fig 7A and 7B, **S2 Table**)  Custom gene sets.(XLSX)  Click here for additional data file
Genes (5): OTUB2, SPNS2, HLA-DMA, P2RY13, PDE2A

Column: pgen.1007642.s018.xlsx-Custom_GSEA_Gene_Sets-GADD45G
Caption: enrichment patterns in the PAX5 B cell developmental gene sets (Fig 7A and 7B, **S2 Table**)  Custom gene sets.(XLSX)  Click here for additional data file
Genes (6): GADD45G, ZNF704, SPNS2, AMOTL1, TLR7, RHOF

Column: pgen.1007642.s018.xlsx-Custom_GSEA_Gene_Sets-RRM2
Caption: enrichment patterns in the PAX5 B cell developmental gene sets (Fig 7A and 7B, **S2 Table**)  Custom gene sets.(XLSX)  Click here for additional data file
Genes (6): H2AZ1, PAX5, BANK1, BACH2, RRM2, FLT3

Column: pgen.1007642.s018.xlsx-Custom_GSEA_Gene_Sets-NID1
Caption: enrichment patterns in the PAX5 B cell developmental gene sets (Fig 7A and 7B, **S2 Table**)  Custom gene sets.(XLSX)  Click here for additional data file
Genes (6): NID1, NFAM1, CYFIP1, NT5DC2, CCL5, TPST1

Column: pgen.1007642.s018.xlsx-Custom_GSEA_Gene_Sets-B4GALNT1
Caption: enrichment patterns in the PAX5 B cell developmental gene sets (Fig 7A and 7B, **S2 Table**)  Custom gene sets.(XLSX)  Click here for additional data file
Genes (6): TP53INP1, GFRA2, B4GALNT1, HEYL, IL4R, NOL4L

Column: pgen.1007642.s018.xlsx-Custom_GSEA_Gene_Sets-DUSP4
Caption: enrichment patterns in the PAX5 B cell developmental gene sets (Fig 7A and 7B, **S2 Table**)  Custom gene sets.(XLSX)  Click here for additional data file
Genes (6): LRP1, SHISA5, AGO4, SLC4A1, E2F2, DUSP4

Column: pgen.1007642.s018.xlsx-Custom_GSEA_Gene_Sets-PTPN14
Caption: enrichment patterns in the PAX5 B cell developmental gene sets (Fig 7A and 7B, **S2 Table**)  Custom gene sets.(XLSX)  Click here for additional data file
Genes (6): PTPN14, SOX4, SPECC1, APOE, ID3, ARHGAP18

Column: pgen.1007642.s018.xlsx-Custom_GSEA_Gene_Sets-HVCN1
Caption: enrichment patterns in the PAX5 B cell developmental gene sets (Fig 7A and 7B, **S2 Table**)  Custom gene sets.(XLSX)  Click here for additional data file
Genes (6): HVCN1, AKAP12, MACF1, TCTN1, PTGR1, MICALL2

Column: pgen.1007642.s018.xlsx-Custom_GSEA_Gene_Sets-SCAND1
Caption: enrichment patterns in the PAX5 B cell developmental gene sets (Fig 7A and 7B, **S2 Table**)  Custom gene sets.(XLSX)  Click here for additional data file
Genes (6): CCR6, SARAF, EPHA2, SCAND1, RPS3A, PCP4L1

Column: pgen.1007642.s018.xlsx-Custom_GSEA_Gene_Sets-MEF2B
Caption: enrichment patterns in the PAX5 B cell developmental gene sets (Fig 7A and 7B, **S2 Table**)  Custom gene sets.(XLSX)  Click here for additional data file
Genes (6): MEF2B, IMPDH1, TOX, EPHX1, SDC1, MAP3K5

Column: pgen.1007642.s018.xlsx-Custom_GSEA_Gene_Sets-CR2
Caption: enrichment patterns in the PAX5 B cell developmental gene sets (Fig 7A and 7B, **S2 Table**)  Custom gene sets.(XLSX)  Click here for additional data file
Genes (5): CCDC88B, PLXDC1, PDCD1, CR2, TOR3A

Column: pgen.1007642.s018.xlsx-Custom_GSEA_Gene_Sets-CD19
Caption: enrichment patterns in the PAX5 B cell developmental gene sets (Fig 7A and 7B, **S2 Table**)  Custom gene sets.(XLSX)  Click here for additional data file
Genes (6): CD19, ADGRL2, BOD1L1, PLXND1, SLC16A10, LY6D

Column: pgen.1007642.s018.xlsx-Custom_GSEA_Gene_Sets-CPNE5
Caption: enrichment patterns in the PAX5 B cell developmental gene sets (Fig 7A and 7B, **S2 Table**)  Custom gene sets.(XLSX)  Click here for additional data file
Genes (6): BST1, APOLD1, CPNE5, LAX1, PDE2A, CXCR5

Column: pgen.1007642.s018.xlsx-Custom_GSEA_Gene_Sets-EHD1
Caption: enrichment patterns in the PAX5 B cell developmental gene sets (Fig 7A and 7B, **S2 Table**)  Custom gene sets.(XLSX)  Click here for additional data file
Genes (6): DTX4, EHD1, SMTN, GRAP2, PIMREG, EGR3

Column: pgen.1007642.s018.xlsx-Custom_GSEA_Gene_Sets-NR4A1
Caption: enrichment patterns in the PAX5 B cell developmental gene sets (Fig 7A and 7B, **S2 Table**)  Custom gene sets.(XLSX)  Click here for additional data file
Genes (6): KIF11, SAMHD1, ATP8B4, NR4A1, PAN3, TXNRD3

Column: pgen.1007642.s018.xlsx-Custom_GSEA_Gene_Sets-IRGC
Caption: enrichment patterns in the PAX5 B cell developmental gene sets (Fig 7A and 7B, **S2 Table**)  Custom gene sets.(XLSX)  Click here for additional data file
Genes (6): EMB, DUSP6, AKAP12, GPR183, IRGC, SLC25A37

Column: pgen.1007642.s018.xlsx-Custom_GSEA_Gene_Sets-BCAR3
Caption: enrichment patterns in the PAX5 B cell developmental gene sets (Fig 7A and 7B, **S2 Table**)  Custom gene sets.(XLSX)  Click here for additional data file
Genes (6): EIF2AK3, BCAR3, HNF1B, TNFRSF19, CCR7, SLC1A5

Column: pgen.1007642.s018.xlsx-Custom_GSEA_Gene_Sets-FAM43A
Caption: enrichment patterns in the PAX5 B cell developmental gene sets (Fig 7A and 7B, **S2 Table**)  Custom gene sets.(XLSX)  Click here for additional data file
Genes (6): FAM43A, CEMIP2, BCAR3, CRLF1, TMEM119, CENPF

Column: pgen.1007642.s018.xlsx-Custom_GSEA_Gene_Sets-KCNK5
Caption: enrichment patterns in the PAX5 B cell developmental gene sets (Fig 7A and 7B, **S2 Table**)  Custom gene sets.(XLSX)  Click here for additional data file
Genes (6): CD40, HCK, GNG12, EBF1, ALPL, KCNK5

Column: pgen.1007642.s018.xlsx-Custom_GSEA_Gene_Sets-COTL1
Caption: enrichment patterns in the PAX5 B cell developmental gene sets (Fig 7A and 7B, **S2 Table**)  Custom gene sets.(XLSX)  Click here for additional data file
Genes (6): SLAMF7, COTL1, CHN2, H3-3A, MGAT4A, RASGRP1

Column: pgen.1007642.s018.xlsx-Custom_GSEA_Gene_Sets-TRIM7
Caption: enrichment patterns in the PAX5 B cell developmental gene sets (Fig 7A and 7B, **S2 Table**)  Custom gene sets.(XLSX)  Click here for additional data file
Genes (6): SLC16A1, BLK, TRIM7, MN1, TCF7L2, EVI2A
